Gene lists read by software from the paper's tables and supplementary files (Rummagene). Names were converted to human gene symbols, whatever the organism studied; row order is not kept.

Genes (8): TFRC, CD200, ITGA5, CD40, ITGB1, KDR, ITGA6, ALCAM
Column: pone.0043255.s005.docx-1-FITC
Caption: **Table S1**  Combination of markers used for flow cytometric analysis of MSC cultivated using a GMP-grade single-step or two-step protocol. (DOCX)  Click here for additional data file

Paper: PMC3419200
